Source: Rummagene, which extracts columns of genes from supplementary tables. Genes are given as human symbols even where the study used another organism, and not in the table's order.

Genes (6): NDUFAF6 SHC4 DGKB HSPBAP1 APBA1 CDH1
Column: v1.xml-Table_3-Gene

Genes (14): RBP4 AKT1 PLTP TCF7L2 NOS3 SERPINE1 CLU EBI3 IL1RN TGFB1 GATA3 ZGLP1 MIF GPX1
Column: v1.xml-Table_4-Group

Genes (10): APBA1 CDH1 NDUFAF6 SHC4 CAT HMOX1 TXN DGKB IL6 GAPDH
Column: v1.xml-Table_A1-Sample

Paper: PMC13753902
